Source: Rummagene, which extracts columns of genes from supplementary tables. Genes are given as human symbols even where the study used another organism, and not in the table's order.

Genes (29): ABAT ABCD1 ABHD3 ACADM ACAP1 ACP5 ACTN4 ADAM28 ADAMTS3 ADRM1 AICDA AIF1 AIM2 AKT3 ASB2 ASGR2 ATM B3GAT1 BTN2A2 CBX6 CCL3L1 CCR2 CD22 CD70 CREB5 CYP27A1 GIPR IL17A KLRC1
Column: 13058_2026_2332_MOESM1_ESM.xlsx-Immune_gene_set-Unnamed_1

Genes (28): ADAM12 AHCYL1 AHNAK AHSA1 APOL3 AQP9 AXL BIRC3 C1QC CASP3 CCL1 CCNA2 CD101 CD14 CD180 CD72 CDA CDK5R1 CFP CPA3 CSRP2 CYBB DAB2 DDX55 IL17RA KLRF1 SMCO4 TBX21
Column: 13058_2026_2332_MOESM1_ESM.xlsx-Immune_gene_set-Unnamed_2

Genes (27): ADAM8 ADCY9 ALDH1A2 ARHGAP10 ASGR1 BRIP1 BST2 BTN3A2 C1GALT1C1 C2CD4A C5orf15 CAPG CASQ1 CCL14 CD109 CD2 CD79B CDKN3 CHST15 CLEC5A CMA1 DAPK1 DDX17 DYRK2 IRAG2 NIBAN3 PDCD1
Column: 13058_2026_2332_MOESM1_ESM.xlsx-Immune_gene_set-Unnamed_3

Genes (28): AHCYL2 ALDH3A2 AQP3 ATP10D BCL6 BLK C1orf54 C2CD4B CCL20 CCL23 CCL3L3 CCT6B CD1D CD300E CD86 CDH2 CDHR1 CLCN5 CNPY3 CTSG DLC1 F13A1 FCRL1 FOSB FOXP3 HIGD1A RPL37A S100A12
Column: 13058_2026_2332_MOESM1_ESM.xlsx-Immune_gene_set-Unnamed_4

Genes (28): ALCAM ALDH9A1 APOBEC3A ARHGAP15 C3AR1 CA2 CARD8 CCL26 CCL4 CD19 CD200 CD207 CD37 CNPY4 CRTAM CXCR4 DARS1 DCAF12 DNAJC12 ENPP1 FCER1G FCRL3 IDH3A ITGA4 NOTCH3 PGGHG RRP12 UPK3A
Column: 13058_2026_2332_MOESM1_ESM.xlsx-Immune_gene_set-Unnamed_5

Genes (28): ACTG1 AKR7A3 ALOX15 B3GALNT1 BMI1 CASP5 CCL18 CCL5 CCR5 CD300LB CD302 CD3D CD83 CPM CREB1 CSF2RA DOCK9 DRC2 DUSP6 DYNLL1 FCER1A FCGR2A FCGR3B FCRL5 GPR183 IL3RA L1CAM MS4A1
Column: 13058_2026_2332_MOESM1_ESM.xlsx-Immune_gene_set-Unnamed_6

Genes (28): AMT ANXA5 ATP5F1B BBS12 BZW2 CCNB1 CD160 CD209 CD3E CD84 CEACAM3 CNR1 CRTC2 CTSZ EXOSC9 FCGR2B FCN1 FCRL4 FCRLA FGF7 GNAI1 GPR137B GPRC5C LIPA MAGED1 MMP25 NR4A3 TNFRSF17
Column: 13058_2026_2332_MOESM1_ESM.xlsx-Immune_gene_set-Unnamed_7

Genes (26): ARL1 ATP5MG ATP6V1B2 BST1 CCR7 CD33 CD3G CD55 CD63 CNR2 CRTC3 CXCL1 EZH2 FCGR3A FGF2 FKBP4 FTL GRIN1 HAL HDAC9 IL17C LAMP3 LRP1 MYC NUCB2 ST3GAL6
Column: 13058_2026_2332_MOESM1_ESM.xlsx-Immune_gene_set-Unnamed_8

Genes (28): ATIC ATP6V1A CD151 CD36 CD69 CFL1 CFLAR COL4A1 CSF2 CYTH1 DEPDC5 DUSP2 EIF1 FERMT3 GDE1 GLUD1 GNG7 GPR18 HDGFL2 HLA-DQA1 HLA-E HSPA6 IL17F INKA2 LRRC42 NRP2 OFD1 RUNX2
Column: 13058_2026_2332_MOESM1_ESM.xlsx-Immune_gene_set-Unnamed_9

Genes (28): ATP5F1A BCL2L1 CD47 CD8A CDK5 CEBPA CMKLR1 CYLD DAXX DAZAP2 EIF4A1 ESCO2 FFAR2 GM2A GPSM3 HVCN1 IL17RC IL34 ITGA9 KLRC1 KRT86 MARCO MICAL3 OGT OSBPL1A PDE6C PORCN SORL1
Column: 13058_2026_2332_MOESM1_ESM.xlsx-Immune_gene_set-Unnamed_10

Genes (28): ADA2 C1QB CAPZA1 CD48 CETN3 CTBS DAPP1 DGKH ELMO2 ETS1 FPR1 FUT4 GUSB IL10RB IL17RE IL18BP MAK MLST8 MMP12 NCOA4 PDE4B PDIA4 PKD2L2 PSMC4 RNASE3 RUBCN SOX5 SPIB
Column: 13058_2026_2332_MOESM1_ESM.xlsx-Immune_gene_set-Unnamed_11

Genes (27): CD52 CLEC10A CSE1L CXCR1 DLL4 ELMOD3 EXO1 FCRL6 FPR2 FYN GPR65 HLA-DOB ICAM2 IL1RN IL23A IL4R KLRF1 LILRA5 MNDA NCF1 NEFL PHLDA1 S100A4 SERTAD2 SNURF STAT5A UPP1
Column: 13058_2026_2332_MOESM1_ESM.xlsx-Immune_gene_set-Unnamed_12

Genes (26): CD53 CLEC4A DPYD ENTPD5 EXOC6 FLT3LG FRAT2 GEMIN6 GLIPR1 HIVEP2 IL21R IL32 IL5RA ILDR1 ITGAL LGALS1 MRC1 NOL11 PDGFRL PLA2G4A RDX SIGLEC8 SIRPA SPCS3 STAT5B STEAP4
Column: 13058_2026_2332_MOESM1_ESM.xlsx-Immune_gene_set-Unnamed_13

Genes (28): CCNA1 CD59 CSF1R ERBB3 GNLY GPR27 GSS GZMM IARS1 ITGAM KIR2DS1 LAMP2 LONRF3 MAPK7 MARCKSL1 METTL21A MGAM MS4A6A NTRK1 P2RY10 P2RY14 PNOC PTGS1 RAB27B RRAGD SLC6A4 TLR9 TMED2
Column: 13058_2026_2332_MOESM1_ESM.xlsx-Immune_gene_set-Unnamed_14

Genes (27): BTNL8 C5AR2 CD6 CEACAM8 CTSS DACH1 ENG F11R FCRL2 GPT2 HAPLN3 IFITM2 ITK KIR2DS2 KLHL7 LILRB5 MBP PARVG PELO PTGS2 RARA RBMS3 REPS1 SH2D6 SP100 TACSTD2 TOGARAM2
Column: 13058_2026_2332_MOESM1_ESM.xlsx-Immune_gene_set-Unnamed_15

Genes (26): BACH2 CD68 CLIC2 CXCR2 DAPK2 EGR3 FCAR GZMA HLA-DMB INPP5F ITGB1 KIF11 KIR2DS5 KLRG1 KRT80 MMP15 NOS2 PLEK PSAP RNASE2 RNF125 RNF128 SCG2 SYNM TNIP2 TXNIP
Column: 13058_2026_2332_MOESM1_ESM.xlsx-Immune_gene_set-Unnamed_16

Genes (26): ABCA1 ADGRE3 CAVIN2 CD7 COX7A2L CR2 CYRIA DPP4 GZMH HLA-DPA1 HSPA4 IGF1 ITGB2 KNTC1 LAMC1 MS4A2 PILRA PNPLA6 PRSS23 PTGER2 RAB38 SIGLEC1 SRA1 STAP1 TMPRSS3 TNFRSF10C
Column: 13058_2026_2332_MOESM1_ESM.xlsx-Immune_gene_set-Unnamed_17

Genes (23): ABCB1 BASP1 CD96 CREB3L4 FASLG GATA3 GZMK HLA-DPB1 HSPB6 ITGA2B KLF5 LCORL LRRC32 NUF2 PLAU PTGES2 PTGIR SIGLEC14 TAGAP TCL1A TMBIM6 TNFRSF11A TNFRSF6B
Column: 13058_2026_2332_MOESM1_ESM.xlsx-Immune_gene_set-Unnamed_18

Genes (23): ADAMTS12 AKNA BIRC5 CFHR3 CSF1 CSF3R FCGR1A GABARAP IFI16 IGSF6 IL2RB ISM2 LMNB1 LSP1 MC5R PQBP1 PRC1 S100A8 SIGLEC6 ST8SIA4 TOX4 TREM1 ZCCHC2
Column: 13058_2026_2332_MOESM1_ESM.xlsx-Immune_gene_set-Unnamed_19

Genes (21): ANK1 ARHGAP25 CDC25C CHRM3 CSNK2A2 FN1 GPX1 HK3 ITIH2 LCK LIME1 MICA NDUFB9 PSAT1 S100A9 SLC18A2 STAB1 TAL1 TEX264 TREML1 UBA52
Column: 13058_2026_2332_MOESM1_ESM.xlsx-Immune_gene_set-Unnamed_20

Genes (20): AMPD2 ANKRD22 CCL21 CDC7 CLEC7A CSTA FSTL1 IKZF1 KDM4C KRT23 LTK MPL MPZL1 NCAM1 PKM RGS1 RHOA TFEC ULBP1 VNN1
Column: 13058_2026_2332_MOESM1_ESM.xlsx-Immune_gene_set-Unnamed_21

Genes (18): B3GALT2 CD27 CENPF CLTB COL23A1 CSTB FABP1 FES FUCA1 KIR2DS4 NCR2 NFKBIA NKG7 PROK2 RTKN2 SFXN3 SLC25A37 TIPIN
Column: 13058_2026_2332_MOESM1_ESM.xlsx-Immune_gene_set-Unnamed_22

Genes (18): C1orf162 CAMTA1 CD38 COL4A4 CTPS1 CXCR6 FABP5 GBP3 KIRREL3 NPL NRP1 PIK3IP1 RALB SAMSN1 SETD7 SIRPG TNFSF14 TPK1
Column: 13058_2026_2332_MOESM1_ESM.xlsx-Immune_gene_set-Unnamed_23

Genes (17): CCR9 CLEC17A COL5A3 CTSD DHFR FADD FZD2 GLS2 PDCD1LG2 PTRH2 RETNLB SDCBP SELL SIK1 SMAD4 TREML4 UQCRB
Column: 13058_2026_2332_MOESM1_ESM.xlsx-Immune_gene_set-Unnamed_24

Genes (17): CD40 CLEC9A DAB1 EVI5 FST GASK1B GRB2 MFAP3L NFATC2IP PDCD6 RNF141 STX4 TIMM13 TRAT1 TRIB2 USP9Y VNN2
Column: 13058_2026_2332_MOESM1_ESM.xlsx-Immune_gene_set-Unnamed_25

Genes (15): CLECL1 DLEU7 GATA2 GSTA4 HNMT LST1 MICB MINPP1 PRDX1 PTGDR2 SEC14L1 TRADD WIPF1 XPO6 ZAP70
Column: 13058_2026_2332_MOESM1_ESM.xlsx-Immune_gene_set-Unnamed_26

Genes (13): BCL2 CLEC4C DOC2B GMPR HELLS IFT80 KIR2DL1 MSRB1 RAE1 RPS24 SLC15A3 VIM ZCRB1
Column: 13058_2026_2332_MOESM1_ESM.xlsx-Immune_gene_set-Unnamed_27

Genes (11): CD4 CDC5L EMP1 EMP3 HDC IL26 KIR2DL3 RAET1E RPS7 TNFAIP2 XRCC6
Column: 13058_2026_2332_MOESM1_ESM.xlsx-Immune_gene_set-Unnamed_28

Genes (10): CD300LF F12 FGF18 HEY1 KIR3DL1 LAIR2 NME8 RPS9 SIGLEC7 UBD
Column: 13058_2026_2332_MOESM1_ESM.xlsx-Immune_gene_set-Unnamed_29

Genes (9): ABTB1 ACTR3 DBNL FRMD4A FURIN FUT5 HOXA1 KIR3DL2 SIGLEC9
Column: 13058_2026_2332_MOESM1_ESM.xlsx-Immune_gene_set-Unnamed_30

Genes (9): CCL13 CRYBB1 FZR1 GAB3 HS2ST1 KLHL21 NCR1 RAB1A TYRO3
Column: 13058_2026_2332_MOESM1_ESM.xlsx-Immune_gene_set-Unnamed_31

Genes (7): CHST12 FOSL1 GATM HRH1 HS3ST1 PHRF1 SLA
Column: 13058_2026_2332_MOESM1_ESM.xlsx-Immune_gene_set-Unnamed_32

Genes (7): BCL11B CLIC3 GFPT2 HLA-DQA2 IGFBP5 TSLP WNT5B
Column: 13058_2026_2332_MOESM1_ESM.xlsx-Immune_gene_set-Unnamed_33

Genes (6): CDH3 GPR25 IVNS1ABP KANK2 SIGLEC5 SLC7A7
Column: 13058_2026_2332_MOESM1_ESM.xlsx-Immune_gene_set-Unnamed_34

Genes (6): GREM2 KIR2DL2 LDB3 MYL6B SLAMF9 SPP1
Column: 13058_2026_2332_MOESM1_ESM.xlsx-Immune_gene_set-Unnamed_35

Paper: PMC13584363
